Paper: PMC10806268 (part 82 of 167)
Source: Rummagene, which extracts columns of genes from supplementary tables. Genes are given as human symbols even where the study used another organism, and not in the table's order.

Column: mmc5.xlsx-h_all_v2022_1_Hs_symbols-Unnamed_240
Genes (814): A2M, ABCA13, ABCC8, ABHD12, ABL1, ABL2, ACOT6, ACP5, ACSS1, ACVR2A, ADAM17, ADCY8, ADIPOQ, ADORA2A, ADRA2A, ADRB1, AEBP1, AFDN, AGO1, AGTR1, AGXT2, AHSG, AKR1C3, ALDH1A2, ALDH3B1, ALG3, ALPL, AMN, ANAPC4, ANGPT1, ANKIB1, ANO6, ANXA1, ANXA4, AP1M1, APBA1, APC, APCS, APOA1, APOA4, APOB, APOD, APPL1, AQP1, AQP11, ARF6, ARG2, ARHGAP22, ARHGAP27, ARHGDIA, ARHGEF16, ARHGEF26, ARHGEF6, ARPC5L, ARX, ATF1, ATF6, ATG5, ATM, ATOH7, ATP10A, ATP12A, ATP4A, ATP5MJ, ATP6V0A2, ATP6V0A4, ATP6V0B, ATP6V1C1, ATP6V1E1, ATP7B, AVPR2, B2M, B4GALT5, B4GALT6, BAD, BAG3, BAK1, BARD1, BBS12, BCL2, BCL2L1, BCL7C, BDH1, BDNF, BICDL2, BMERB1, BMP7, BMPR1A, BPGM, BRSK2, BSG, BTK, BUB3, C1GALT1C1, CAB39, CACNA2D4, CALR, CASC3, CASP8, CAV1, CAV3, CBL, CBLN4, CCL11, CCL13, CCL25, CCL28, CCND3, CCNYL1, CD177, CD2AP, CD40, CD47, CDC25C, CDK1, CELA1, CEMIP, CENPF, CERS5, CFAP206, CHD1L, CHD7, CHD9, CHFR, CHRM2, CHRNA4, CHST10, CITED1, CITED4, CLDN7, CNIH3, CNKSR3, CNOT1, COL9A2, CRB2, CRHR1, CRPPA, CRTAM, CST8, CTH, CTSW, CX3CR1, CXCL12, CXCR3, CYP1B1, CYP2A6, CYP2F1, CYP2W1, DACT3, DAGLB, DAPK2, DBNDD2, DCC, DCTN1, DDX3Y, DEFA1B, DEFB121, DEUP1, DHPS, DIAPH1, DISC1, DLL1, DMRT3, DMTN, DOCK5, DOCK7, DPM3, DPYSL2, DRC1, DRD2, DRD3, DRD4, DRD5, DROSHA, DRP2, DSG2, DUSP19, DYNC1LI1, E2F3, EDEM2, EFNA2, EFNA3, EFNA5, EID2, EIF4EBP1, ELAVL1, ELAVL4, ELK1, ELOVL2, EMD, ENPEP, ENPP4, EPCAM, EPHA1, EPHA8, EPS8L3, ERBB4, ERBIN, ERCC2, ERCC6, ERN1, ETS1, EVL, EXO1, EYA2, EZH2, FAAP20, FABP2, FAM161A, FBLN1, FBXL3, FBXO11, FBXO17, FBXO21, FBXO24, FBXO5, FCN1, FERD3L, FFAR3, FGF6, FGFBP1, FGFR1, FGFR2, FHL1, FHOD3, FIGNL2, FILIP1, FLG2, FLRT1, FLT4, FMN1, FOLR1, FOS, FOXD1, FOXE3, FOXO3, FPR2, FPR3, FUT9, FXR1, FXR2, FYN, GABPA, GABRG2, GATA1, GCNT1, GDNF, GGTA1, GHR, GIMAP1, GIP, GK, GLA, GLIS3, GLMN, GNAI3, GNAO1, GP6, GPD2, GPM6A, GPX8, GRAMD2A, GRIA2, GRIN2C, GRINA, GRTP1, GRWD1, H2AC19, H2AC4, H2AC7, H2AX, H2BC14, HAT1, HAUS1, HAUS6, HAUS7, HCN1, HERC4, HEXA, HJV, HK1, HK2, HLA-DRB1, HMSD, HNRNPAB, HOXA11, HOXB9, HOXD10, HOXD9, HPR, HSCB, HSD17B1, HTR3A, HYAL3, IFNG, IFNGR2, IFNK, IFT25, IGFBP5, IKZF3, IL10, IL12B, IL13RA2, IL23A, IL36A, IL4I1, INHA, INHBB, INSR, IQGAP1, IRAK1, IRF5, IRF7, IRS1, IRS2, ISG20, ISL1, ISY1, ITGA4, ITGAV, ITGB1, ITPR1, ITPR2, IYD, JADE1, JAG1, JAG2, JPH4, JUP, KANK3, KCNB2, KCNG3, KCNH1, KCNJ12, KCNJ5, KCNK13, KCNMB4, KCNQ1, KCTD13, KIF11, KIF14, KIF1B, KIRREL1, KLHL3, KLK7, KLRC1, KLRK1, KNL1, LACC1, LAMP5, LAPTM5, LBR, LGALS1, LGALS9C, LHFPL5, LIFR, LIME1, LIMK1, LIMK2, LMAN1L, LMNB1, LMOD2, LOX, LPAR1, LPL, LRP1, LRP8, LRRC8A, LRRK1, LUC7L2, MAD1L1, MAD2L1, MAFF, MANEA, MAP1B, MAP2, MAP2K5, MAP3K10, MAP3K5, MAP3K8, MAP6, MAPK14, MAPRE1, MAPRE3, MAPT, MARK4, MATK, MCOLN1, MCU, MDK, MED12, MEF2C, MESP2, MFAP4, MGAT4C, MGAT5, MMS19, MON2, MPL, MRGPRX1, MRM3, MRPL10, MRPL36, MRPS16, MRPS6, MS4A1, MSGN1, MT-CYB, MT-ND2, MTA1, MTMR2, MYB, MYCBP2, MYF6, MYH4, MYL5, MYO18A, MYO1C, MYOD1, NANOS1, NBDY, NCBP2, NCK2, NCOA1, NDFIP1, NDUFA3, NDUFS1, NF1, NFATC1, NFATC2, NFE2L2, NFE2L3, NFKBIB, NGF, NGFR, NHERF1, NKX2-1, NLK, NLRP1, NLRP10, NLRP5, NOD2, NOG, NOL6, NOP14, NOS2, NOVA2, NPHP4, NPHS1, NPM1, NPPB, NPSR1, NPY, NQO2, NR0B1, NR2F2, NR3C1, NRP1, NSMF, NSUN2, NSUN5, NTF3, NTN1, NTSR2, NUCB2, NUDT1, NUP62, NUP93, OAS1, OPHN1, OPRM1, OR10V1, OR51I1, OR52E6, OR52L1, OR5W2, OR6B2, OR6F1, OR8D4, OSTN, OTULIN, P2RX7, P3H1, PACSIN1, PAFAH2, PAK1, PAN3, PARP16, PBX1, PBX3, PCCB, PCDH8, PCK1, PCM1, PDE5A, PDGFA, PDPK1, PDZRN3, PECR, PER1, PEX14, PEX19, PFKFB1, PFKM, PFN1, PGAM5, PGAP3, PHLDA1, PICALM, PIERCE1, PIF1, PIGW, PIH1D1, PIK3C3, PIK3R1, PIN1, PIP4K2C, PITX2, PIWIL1, PJA2, PKP2, PLA2G1B, PLA2G2D, PLA2G2F, PLAU, PLCB1, PLCG1, PLCG2, PLD1, PLPP7, PLSCR1, PLSCR3, PLXNB3, PML, PNKD, PNLDC1, POC1A, POLA2, POLR1A, POLR1B, POU4F1, PPARG, PPIP5K1, PPP1R16B, PPP1R2, PPP1R3E, PPP3CA, PPP4R3A, PRCP, PRDX2, PRG2, PRKCE, PRKCG, PRKCH, PRMT7, PRNP, PROX1, PRR7, PSMA8, PSMB4, PSMB5, PSMB7, PSMC3, PSMC4, PSMD10, PSMD14, PSMD2, PSMD6, PSME1, PTCD1, PTGES2, PTGIR, PTGR3, PTGS2, PTH1R, PTK7, PTPN13, PTPN2, RAB11B, RAB38, RAB7A, RAC1, RAD54B, RALA, RANBP1, RANGAP1, RAPGEFL1, RARA, RASSF6, RCAN1, RCVRN, REST, RGS9, RHOA, RHOB, RHOD, RIF1, RIMS2, RINT1, RIPK1, RIPK2, RIPOR2, RMND5B, RNASE3, RNF26, RPL23, RPL27, RPLP0, RPP14, RPS2, RPS27, RPS6KB1, RRM2, RS1, RTCB, RUNX1, RYBP, RYR2, S1PR2, SAP30, SAR1B, SART3, SCFD1, SCRIB, SCT, SDC1, SDCBP, SDF4, SEC11C, SEC22B, SEC31B, SEMA4C, SEMA4G, SEMA7A, SERPINB6, SESN2, SETX, SF3B6, SFRP1, SGO1, SH3BP5, SH3GL2, SHC1, SIK1, SIRT1, SIX4, SKP2, SLC12A8, SLC15A5, SLC1A4, SLC22A2, SLC22A8, SLC24A2, SLC25A31, SLC27A1, SLC2A4, SLC2A8, SLC30A10, SLC30A7, SLC33A1, SLC34A3, SLC37A2, SLC38A1, SLC39A1, SLC39A12, SLC39A6, SLC43A1, SLC44A1, SLC6A12, SLC6A3, SLC7A11, SLC7A5, SLC9A1, SMARCA2, SMOC1, SMPD3, SMPD4, SMURF1, SNCA, SNRNP70, SNX25, SOCS5, SOX2, SOX4, SPAG4, SPC24, SPC25, SPDL1, SPEF1, SPINK1, SPRED1, SPRR2D, SPRY4, SPTBN1, SRC, SREBF2, SRF, SRP14, SRSF6, ST8SIA2, STAM, STAT3, STAT5B, STC2, STOX1, STX4, SUN5, SUPT3H, SUPV3L1, SWAP70, SYN1, SYNE1, SYNJ1, SYT11, SYT6, TAB2, TARBP2, TARM1, TBC1D1, TBC1D10C, TBC1D13, TBC1D21, TBC1D26, TBL1X, TBX15, TBX5, TCAP, TCF7L2, TENT4B, TET1, TFAP2A, TFEC, TFRC, TH, THBS3, THEMIS2, TIGAR, TLR4, TMEM184A, TMEM237, TMEM64, TMOD4, TMPRSS6, TMTC3, TNFRSF1B, TNFRSF21, TOMM70, TP63, TPM4, TPR, TPT1, TRHR, TRIB3, TRIM15, TRIM34, TRIM5, TRMT10C, TRO, TRPC4, TRPC4AP, TRPM2, TRPV4, TRPV6, TRRAP, TSLIG3A, TTK, TTL, TTLL1, TTLL12, TUBA1B, TUBGCP4, TUFM, TYMS, UBE2QL1, UBE2V1, UBE3C, UBXN6, UCHL1, UCHL5, UCN, UGT1A1, UTP25, VAMP1, VAMP7, VAPA, VASH1, VCL, VCP, VDAC1, VGLL1, VIPAS39, VPS26A, VPS29, WDR11, WFDC1, WFDC5, WFS1, WNT1, WNT4, WNT5A, WNT7A, WNT8A, WNT9A, WTIP, XRCC4, ZAP70, ZC3H12A, ZC3H14, ZCCHC4, ZDHHC18, ZFP14, ZMIZ1, ZNF366, ZNF483

Column: mmc5.xlsx-h_all_v2022_1_Hs_symbols-Unnamed_241
Genes (810): ABCA2, ABCC8, ABHD17B, ABI1, ABL1, ABRAXAS1, ABRAXAS2, ACO1, ACOT12, ACOX1, ACTB, ADAM15, ADRA1A, AGFG1, AGO3, AGT, AGTR2, AIMP1, AKIP1, AKIRIN2, AKT1, ALDH1A2, ALDH3A2, ALDOB, ALG14, ALK, ALS2, ANAPC5, AP1AR, APBA2, APEH, APOA4, APOB, APOBEC3F, APOL3, APP, AR, AREG, ARHGAP10, ARHGDIB, ARHGEF5, ARID1B, ARID5B, ASAP1, ASIC2, ASIC4, ASPA, ASPH, ATF2, ATF3, ATF5, ATF6, ATF7IP, ATP1A2, ATP23, ATP4B, ATP5MK, ATP6V0E1, ATP6V1A, ATP6V1E1, ATP6V1G2, ATP8B2, AURKB, AZIN1, B2M, B4GALT5, BABAM2, BAD, BAX, BBS10, BBS2, BCAS3, BCL2, BCL2L1, BCL7B, BDKRB2, BECN1, BMP4, BOLA3, BPNT2, BRAF, BRCA2, BST2, BTK, BTRC, C1QBP, CACNA1D, CACNA1G, CACNA2D3, CADM2, CALM1, CAMSAP1, CAMSAP2, CAMTA1, CARD11, CASK, CASP3, CASR, CAST, CATSPER3, CAV3, CBL, CBS, CBX4, CC2D2A, CCL13, CCL2, CCL24, CCL5, CCN2, CCN3, CD38, CD74, CD81, CDC27, CDC42, CDCA2, CDK19, CDK5RAP2, CENPP, CEP192, CHCHD3, CHMP2A, CHMP2B, CILP, CLCF1, CLDN1, CLIC4, CLTB, CLTCL1, CMKLR1, CNOT11, CNOT2, CNOT8, COG1, COL22A1, COL9A3, COPG2, CPEB1, CRHR2, CRIPTO, CRTAM, CRY2, CRYAB, CSF1, CSRP3, CST9, CTBP2, CTC1, CTLA4, CTNS, CTPS1, CTSB, CTSZ, CUL5, CXADR, CXCL6, CXCR4, CXCR5, CYP1A1, CYP1B1, CYP2J2, CYP4F11, CYRIB, DAB2IP, DAZAP1, DBH, DCLRE1A, DCN, DCUN1D4, DDB1, DDR2, DDX46, DDX5, DECR1, DEFB123, DFFA, DHX36, DHX58, DIAPH1, DIAPH2, DKK1, DLG1, DLG4, DNAAF4, DNAJC11, DOLK, DPEP2, DPYSL3, DRG1, DSCAM, DSG3, DUSP18, DUSP7, DVL1, E2F4, EDN1, EFNA4, EFNA5, EGLN1, EIF2AK1, EIF3B, EIF3K, EIF4EBP2, EIF6, ELMO2, ELOVL5, EMC10, EMP2, ENTPD8, EP300, EPHA1, EPHA3, EPHB1, ETS2, EXD2, EXOC4, EYS, EZH2, F3, FABP3, FABP4, FADD, FAM171A1, FAS, FASN, FBL, FBXL3, FBXL6, FBXW8, FCER1G, FCGR2A, FCN2, FEZ2, FGF17, FGF20, FGF7, FGFR2, FKBP8, FLCN, FLT4, FOLR2, FOXC2, FOXD4L1, FOXF1, FOXJ1, FOXL2, FOXO3, FOXR1, FRMD3, FSCN3, FYN, G6PC3, GABARAPL1, GABRG3, GAPDH, GAS2L2, GATA2, GBP1, GDF15, GDF7, GDPD5, GFAP, GGA1, GGH, GGT7, GH1, GHRL, GJC2, GLP2R, GLRX2, GLYR1, GNA11, GNAQ, GPC3, GPC4, GPER1, GPR17, GPR65, GPRC5B, GRB2, GRIA3, GRIN1, GRIN2D, GRIP1, GRK2, GSPT2, GTPBP1, H2AC13, H2AC19, H2BC10, H2BC26, H2BC8, H6PD, HAND2, HAP1, HAS2, HELLS, HEYL, HGF, HIGD2A, HK2, HKDC1, HLA-A, HLA-G, HLTF, HMMR, HNRNPU, HORMAD1, HOXC4, HOXD10, HOXD13, HRAS, HRC, HSD17B3, HSPA6, HTR3C, HTT, IFNB1, IFT172, IGF1, IGFBP7, IGSF11, IL11, IL17RD, IL18, IL23R, IL38, IL6R, IMPDH2, INAVA, INHA, INHBA, INPP5K, INTS11, IQGAP1, IQGAP3, IRAK2, IRGM, ISL1, ITGA1, ITGA4, ITGA5, ITGAM, ITGAX, ITGB3, ITPKA, ITPR3, JAG1, JMJD8, JUN, KANK3, KASH5, KCNA5, KCNG4, KCNH2, KCNJ2, KCNJ6, KCNK12, KCNK5, KCNK6, KCNMB4, KCTD7, KDM1A, KDR, KIF27, KIFAP3, KIFC1, KITLG, KLF10, KLHL22, KLRC2, KMO, KMT2A, KPNA2, KRR1, KRT37, KRTAP4-16, LAMA1, LANCL3, LAPTM5, LAX1, LCAT, LDHB, LEF1, LGALS9, LIG4, LIMA1, LIMS1, LMO7, LOXL2, LPCAT1, LRAT, LRFN5, LRPAP1, LRRC40, LRRC7, LTA, LTN1, MAFA, MAP1B, MAP2K6, MAP3K4, MAP4, MAP4K2, MAPK1, MAPK12, MAPK14, MAPK8IP1, MAPT, MARS1, MAS1, MAU2, MBTPS1, MCHR1, MCM2, MCU, MED1, MED13, MED24, MED30, MEGF8, METTL3, MFGE8, MFSD2A, MFSD8, MIA3, MIER2, MKI67, MKKS, MLLT1, MLST8, MOV10L1, MRNIP, MRPL1, MRPL18, MRPS5, MSMO1, MSN, MSTN, MT-ND1, MT-ND4, MTA2, MTMR2, MUC5AC, MUTYH, MYC, MYH6, MYL12B, MYL6, MYO15A, MYOD1, NALCN, NBN, NCOA1, NDE1, NDUFA5, NDUFAF6, NDUFS2, NEU2, NEUROD1, NEXN, NFATC2, NGEF, NGFR, NHERF1, NHLRC1, NIPBL, NKX3-1, NOG, NOTO, NPM1, NPR1, NPTN, NRARP, NTF4, NTNG1, NTRK1, NUP107, OAS1, OAS2, OBSCN, OLIG3, OPN3, OPRPN, OPTC, OR10A4, OR14K1, OR2AG2, OR2T27, OR51I2, OR52E8, OR52K1, OR5A1, OR5F1, OR6B1, ORMDL2, OSM, OTOS, OTP, OTUD6A, OXSR1, OXT, P2RY1, PAK2, PAQR7, PATZ1, PAXIP1, PBK, PCDH17, PCK2, PDCD4, PDE4DIP, PDPK1, PENK, PEX14, PFN1, PFN2, PHACTR4, PHB1, PHEX, PICALM, PIK3CD, PIK3R1, PILRB, PIM3, PINX1, PIP4K2A, PIP4K2B, PITX1, PIWIL2, PJVK, PKD1, PKP1, PLA2G12A, PLAA, PLCB3, PLCE1, PLCG1, PLCG2, PLD2, PLEK, PLG, PLK3, PLSCR4, PLXNB3, PMAIP1, PNP, PNPLA3, POFUT3, POR, POU4F2, PPIL1, PPL, PPP1R12C, PPP1R3A, PPP2R5B, PPP3CB, PPP6R1, PREPL, PRKAA1, PRKACA, PRKCE, PRKCI, PRMT2, PSAP, PSEN1, PSMB3, PSMC5, PSMD1, PSMD7, PSME2, PTAFR, PTH1R, PTK2, PTPN14, PTPN6, PWWP2B, PYCARD, QPRT, RAB11FIP5, RAB14, RAB29, RAB3IP, RAB9B, RABGEF1, RAC2, RAD1, RALB, RANBP2, RAPGEF2, RARA, RARG, RASGEF1B, RAVER1, RBM8A, RBMX2, RELB, RETN, RGL2, RGMA, RGN, RHOA, RIOK3, RIPK2, RIPK4, RMI1, RNASE6, RNF144A, RNF216, RNF31, ROPN1, RPA2, RPS26, RPS3, RTTN, RUBCN, RUVBL1, S1PR2, SAG, SAMTOR, SCG5, SCO2, SCP2, SCTR, SCX, SDHD, SELENOF, SFMBT1, SFTPA1, SGO1, SHCBP1L, SHROOM4, SIAH2, SIDT2, SIN3A, SIPA1L1, SIRT2, SIT1, SKA2, SKAP1, SKP1, SLA2, SLAMF8, SLC13A3, SLC1A3, SLC22A6, SLC24A3, SLC25A45, SLC26A3, SLC2A4, SLC34A1, SLC38A1, SLC39A6, SLC4A4, SLC4A9, SLC5A9, SLC6A13, SLC6A4, SLC9A1, SLC9A2, SLFN14, SMAD7, SMOC2, SMTNL1, SNAI2, SNAPIN, SNCA, SND1, SNPH, SNRPA, SOCS6, SOS1, SOST, SOX12, SOX4, SOX8, SPAST, SPC25, SPG11, SPINK2, SPRED2, SPRR2A, SPRR2E, SPTBN2, SPTBN4, SPTSSA, SRF, SRP19, SRSF7, SSPN, ST6GALNAC5, ST6GALNAC6, STAT5A, STEAP2, STING1, STK11, STK4, STX12, STXBP1, SUCNR1, SULF1, SUN1, SVBP, SWAP70, SYAP1, SYCP1, SYF2, SYK, SYN3, SYNE2, SYT7, TAF3, TANC2, TBC1D23, TBC1D24, TBC1D32, TBL1XR1, TBX3, TBXA2R, TDRD7, TESC, TFAP2C, TGFB1, TGFB2, THEM5, TIGAR, TIMELESS, TLR2, TLR4, TLR9, TMED6, TMEM176A, TMOD3, TMPRSS11F, TNC, TNF, TNFAIP6, TNFRSF12A, TNFRSF18, TNFRSF21, TNFRSF4, TNIK, TNRC6B, TOGARAM1, TONSL, TOR3A, TPCN1, TPCN2, TPTE2, TRAF2, TRARG1, TREM1, TRIM29, TRIM39, TRIM46, TRIM58, TRPC1, TRPC4AP, TRPC5, TSG101, TSPAN17, TSSK2, TTK, TUBB8B, UBAC2, UBE2O, UBE2V2, UBR1, UCK1, UCK2, UCN, UGDH, UGGT2, UMOD, UPF3B, USP1, USP15, USP33, UVRAG, VAMP2, VDAC2, VMA21, VPS37C, VPS4B, VPS9D1, WASHC2A, WBP2NL, WDPCP, WDR26, WEE1, WHRN, WNK1, WNT10A, WNT2, WNT4, WNT7A, WNT7B, WNT8B, XRCC5, YIPF2, YY1, ZBTB1, ZBTB16, ZDHHC12, ZDHHC15, ZNF425, ZNF782, ZSCAN29, ZZZ3

Column: mmc5.xlsx-h_all_v2022_1_Hs_symbols-Unnamed_242
Genes (809): ABCA2, ABCB1, ABCB6, ABCB7, ABCC4, ABCD2, ABCD3, ABL1, ABTB1, ACACA, ACADL, ACAN, ACAT1, ACLY, ACVR2B, ADAM12, ADAM22, ADAM9, ADGRA2, ADGRB1, ADGRF5, ADORA3, ADRA2A, ADSS2, AGO4, AGT, AIP, AIRE, AKAP6, ALAD, ALPK1, AMDHD2, AMOT, ANAPC7, ANKS1A, ANOS1, ANXA3, AP1G2, APBA1, APBA2, APCDD1L, APEX1, APH1A, APLNR, APOD, APOE, APP, AQP5, ARHGAP28, ARHGDIG, ARHGEF15, ARHGEF2, ARHGEF9, ARNT, ARVCF, ASF1A, ATAD1, ATF2, ATF4, ATG16L1, ATG5, ATM, ATP10D, ATP1A4, ATP1B1, ATP2B2, ATP2B4, ATP6V0A1, ATP6V1G2, ATR, AURKA, AURKB, AVPR1A, AXL, BACE2, BAIAP3, BBS4, BCAR1, BCAR3, BCL2L12, BCL6, BDKRB1, BECN1, BGN, BHLHA9, BID, BLMH, BMP6, BMPR1A, BMPR1B, BNIPL, BRAF, BTG2, BTK, BYSL, C2CD4A, CACNA2D1, CACUL1, CALM2, CAPG, CARMIL1, CARNMT1, CASR, CCDC125, CCL13, CCL14, CCL28, CCL3, CCR5, CD81, CDA, CDC16, CDH1, CDK20, CENPH, CENPX, CFAP43, CFD, CFI, CGNL1, CHD8, CHMP1B, CHMP4C, CHMP5, CHP2, CHRNA9, CLASP2, CLDN17, CLEC5A, CLIC4, CLPSL2, CMTR2, CNIH3, CNOT3, CNTN2, CNTNAP2, COG4, CPEB3, CRACR2A, CREBBP, CRYL1, CSF1R, CSGALNACT1, CST9L, CTNNBIP1, CTSG, CTTN, CXCL11, CXCL17, CYP1A2, CYP27C1, CYP4A22, CYRIB, DAB1, DAB2IP, DAZ1, DBF4B, DCC, DCHS1, DDB2, DDC, DDIT3, DEFB124, DENND10, DENND2B, DHCR7, DHFR2, DIS3L2, DLG2, DLG4, DMRTA2, DNAAF19, DNAJA1, DPF3, DRD1, DSCAM, DSG1, DSP, DTNB, DTX3L, DUSP22, DYSF, E2F6, EAF2, ECE2, EDN2, EFNA5, EFNB1, EGFR, EGLN1, EI24, EIF4E, EIF4G1, ELK3, EML5, EMP2, ENKUR, EPHA4, EPHA5, EPHB2, EPS15L1, ERC2, ERRFI1, ESRRB, ETV1, EXOG, F2, FABP1, FABP5, FARSA, FASLG, FBXL17, FBXL4, FBXO10, FBXO7, FBXW7, FCGR3A, FCGR3B, FCHO1, FER, FEZ1, FGD2, FGF16, FGF8, FHL2, FKBP1B, FLT1, FOLR1, FOLR3, FOXC2, FOXF2, FOXH1, FOXL1, FPR1, FRMD8, FSCN2, FTSJ1, FXN, FZD5, G6PC3, G6PD, GAB2, GABRB1, GABRP, GALR3, GAS6, GATA2, GATA6, GCC2, GFER, GGT5, GHRH, GHSR, GIGYF2, GIPR, GK2, GLYATL1, GMFG, GNAQ, GNAS, GOLGB1, GPAT2, GPR173, GPR37L1, GPT, GRB10, GRIA4, GRIN2A, GRIP2, GRK2, GRK3, GRM1, GRM6, GSDMA, GSDME, H2AC11, H3C13, H3C7, H4C1, H4C15, H4C3, HAAO, HABP4, HAO1, HAPLN4, HAUS2, HAVCR2, HBEGF, HCK, HCN1, HCN2, HECW2, HES1, HEY1, HGSNAT, HIC1, HINT2, HJURP, HLA-B, HMCES, HMGA1, HMOX1, HNF1B, HNMT, HOXB8, HOXC5, HPSE2, HRH1, HSF2, HSPA5, HTR3D, HTR3E, HYDIN, ID1, IFNG, IFT52, IGF1, IKBKE, IL12A, IL17REL, IL18R1, IL1B, IL3, IL33, INCENP, INHBA, INPP5D, IP6K1, IRF3, IRS2, ISL1, ITGA2, ITGA4, ITGA7, ITGB1, ITGB2, ITGB4, JRK, JUN, JUNB, KAT2A, KAT2B, KAT8, KCNA1, KCNB2, KCND3, KCNE1, KCNJ1, KCNJ10, KCNJ8, KCNMA1, KCTD13, KDR, KIF18A, KIF21A, KIF25, KIF3B, KIFBP, KIT, KLB, KLHL20, KLK7, KLRC3, KRT38, KYAT1, LAMA1, LAMA2, LATS2, LCA5, LEP, LETM1, LIG4, LIME1, LOXL2, LPCAT1, LPCAT2, LPIN1, LRGUK, LRRC46, LSM7, MAD2L1BP, MAFB, MAP2, MAP2K7, MAP3K1, MAP3K11, MAP3K5, MAP6, MAPK3, MAPK7, MAPK8, MAPK8IP1, MAPRE3, MARF1, MAX, MBP, MCF2L, MCM2, MCM3, MCOLN1, MCOLN3, MED1, MED10, MED13, MED25, METRN, METRNL, METTL5, MFSD2A, MGP, MID1, MIP, MISP, MKKS, MLH1, MLLT6, MLPH, MMACHC, MOK, MPIG6B, MPP2, MRPL41, MRPL44, MRPS18C, MSL2, MSX2, MT-ND2, MT-ND5, MT3, MTF2, MTIF2, MTRF1, MUL1, MVP, MYH7, MYH9, MYLK, MYO1G, MYOCD, MYOG, MYRIP, NANOS3, NBL1, NBN, NCKAP1L, NCOR1, NDEL1, NDUFS3, NEK2, NEURL1B, NEUROG1, NF1, NFATC3, NGF, NGLY1, NHERF1, NKX2-5, NKX3-1, NKX6-1, NLE1, NLGN1, NLRP9, NMB, NMNAT2, NMUR2, NOLC1, NOS1AP, NOX1, NPAS2, NPNT, NPR2, NPY5R, NQO1, NR1D1, NR2F1, NRCAM, NRG1, NRP1, NSUN2, NTRK2, NTSR2, NUP62, NUSAP1, NXF2, OAS3, OGG1, OR2W3, OR52B6, OR52D1, OR52E4, OR52I1, OR5A2, OR5AP2, OR6B3, OXTR, P2RX1, P2RX2, P2RX4, P2RY14, P2RY4, PABPC4, PAK3, PAM16, PARP15, PCSK7, PDC, PDCD4, PDLIM7, PDZK1, PELI1, PFN2, PGAP1, PGK2, PHB1, PHLDB2, PHOX2B, PIGB, PIGM, PIGS, PIK3C2A, PIK3CB, PIK3CD, PIK3CG, PIK3R2, PIK3R4, PIP, PIP4K2B, PITX2, PKD2, PKN1, PKNOX1, PKP2, PLCG2, PLCL2, PLEK, PLEKHN1, PLN, PLPP3, PML, POGZ, POLR3GL, PPA2, PPARA, PPCDC, PPIA, PPP1R14D, PPP1R3C, PRDM16, PRDM5, PRF1, PRKCZ, PRMT7, PRSS53, PSMB6, PSMC6, PSMD14, PSMD2, PSMD9, PTEN, PTGER4, PTH2R, PTK2B, PTPN11, PTPN2, PTPN5, PTPRA, PTPRO, PTPRS, PYCR3, PZP, QTRT1, RAB38, RAB40A, RAB6B, RAB9A, RABGEF1, RAF1, RALGDS, RAN, RB1, RBPMS2, RCAN1, RCHY1, RDH10, REC8, REP15, RETN, RETREG3, RFX4, RGPD1, RHOB, RHOH, RHOXF1, RIMS3, RIOK2, RIPK2, RMND5A, RNASE12, RND1, RNF111, RNF180, RNF40, ROCK1, ROMO1, RPAP1, RPL30, RPS13, RPS17, RPS25, RPTOR, RSPO2, RTL3, RTP5, RUNX3, RUVBL1, RYR1, S100A11, SAXO6, SC5D, SCAP, SDC2, SDCBP, SEMA4A, SERPINB9, SERPINF2, SF3B6, SFRP1, SFRP2, SFSWAP, SFTPD, SFXN3, SGIP1, SGK3, SH3D19, SH3GLB1, SHANK3, SHH, SHMT1, SHROOM3, SIL1, SIRT1, SIRT7, SIX5, SLAMF8, SLC12A5, SLC18A1, SLC22A14, SLC22A8, SLC25A10, SLC25A12, SLC25A18, SLC25A47, SLC26A2, SLC26A6, SLC2A10, SLC30A10, SLC30A6, SLC38A9, SLC39A8, SLC4A1, SLC5A6, SLC6A1, SLC7A1, SLC7A11, SLC7A3, SLC9A4, SLC9A6, SMARCA4, SMARCA5, SMARCC1, SMO, SMPD4, SNCG, SNX33, SON, SOX12, SPDYA, SPEF1, SPHK1, SPHK2, SPI1, SPICE1, SPINK1, SPRED2, SPRR2F, SPTA1, SRC, SRP54, SRPK3, SRPX2, SS18L1, SS18L2, SSBP4, STAG1, STAU2, STBD1, STC1, STK39, STMN4, STOM, STOML2, STRN, STX1A, STXBP3, SULT1E1, SUN2, SUV39H1, SYNJ1, TAB2, TAF9, TARBP2, TARM1, TASOR, TBC1D7, TCF3, TCP1, TDP1, TDRD10, TEKT2, TENT4B, TF, TFAP2B, TFDP2, TFEC, TFF3, TGFBR1, THBS2, THEMIS, THG1L, THOC1, TIAM2, TIMP4, TLR2, TLR3, TLR9, TMEM11, TMEM38B, TMEM70, TMOD2, TNC, TNF, TNFRSF10B, TNFRSF11A, TNS4, TOGARAM1, TOMM70, TP53, TP53INP1, TPCN1, TPR, TPX2, TRAF5, TRAK1, TRAPPC11, TRAPPC6A, TRIM32, TRIM8, TRIP13, TRPC3, TRPC6, TSC22D3, TSLP, TSPYL5, TTLL11, TTN, TWF1, TYRO3, TYW1, UBA52, UBB, UBE2C, UBE2J2, UCP2, UPF3A, USP1, USP33, USP47, VAMP7, VASH1, VCAM1, VCP, VDAC3, VEGFB, VILL, WAS, WDR5B, WDR62, WDTC1, WFDC3, WIPI2, WNK2, WNT10B, WNT2B, WNT3, WNT8A, WWOX, XKR6, XPC, YBX1, YY1, ZC3H12A, ZDHHC7, ZFP90, ZIC1, ZNF385A, ZNF431, ZNF746, ZNF92, ZSWIM8

Column: mmc5.xlsx-h_all_v2022_1_Hs_symbols-Unnamed_243
Genes (792): AARS1, ABCA1, ABCA12, ABCB11, ABCB4, ABCG2, ACACA, ACER2, ACHE, ACSL1, ACTN3, ACTR8, ACVR1, ACVR2B, ACVRL1, ADAM10, ADAM17, ADAMTS14, ADAMTS9, ADIPOQ, ADRA2C, ADRB3, AFDN, AGT, AHI1, AKAP5, AKR1C1, ALDOA, ALKAL1, ALOX15B, AMBRA1, AMIGO1, ANAPC1, ANKRD2, ANKRD6, ANXA11, APEX1, APOA1, APOD, APOE, APP, AQP1, ARF6, ARHGEF11, ARHGEF39, ARHGEF5, ASAP3, ASB3, ASIC1, ASPN, ASS1, ATF1, ATF6B, ATG2A, ATM, ATMIN, ATP1B1, ATP1B2, ATP6AP1, ATP6V0A1, ATP7A, AVP, AXIN1, B2M, BAD, BAG5, BANK1, BAX, BBS4, BCR, BEST1, BHLHA15, BIN1, BIRC3, BMP4, BMP7, BMPR2, C15orf62, C5AR2, C9orf72, CACNA1I, CACNB2, CAD, CAMK2A, CAPZA1, CARD8, CARNS1, CBFB, CBX6, CCDC13, CCL15, CCL4, CCN2, CCND1, CCND2, CD14, CD28, CD5L, CD79A, CD84, CDCA8, CDKL5, CENPS, CERS2, CFAP161, CFAP46, CHMP1A, CHRNA10, CHRNA7, CHRNA9, CHSY1, CLASP2, CLDN1, CLEC16A, CLSPN, CNOT4, CNOT6L, CNP, CNTNAP2, COLEC12, CORO7, CPEB3, CPS1, CPSF3, CRB2, CRIPTO, CRLF2, CRNN, CRYGC, CSF1, CSF2, CSGALNACT1, CSRP3, CSTA, CTNNA1, CTNS, CTSL, CUBN, CWH43, CXCL17, CXCL5, CYBA, CYP1B1, CYP3A4, CYP4V2, CYTL1, DAB2, DAB2IP, DAW1, DBN1, DCAF11, DCAF4, DCN, DCSTAMP, DDI2, DDX3X, DDX4, DEFB125, DENND4C, DGAT2, DHCR24, DHRS7B, DHRS7C, DHX36, DIABLO, DISP3, DIXDC1, DLG1, DLG3, DLG4, DMP1, DNAH11, DOCK8, DRAXIN, DRD2, DROSHA, DSP, DSPP, DTNA, DTNBP1, DUSP1, DVL1, DYNLT1, E4F1, ECT2, EDN3, EEA1, EEF2, EFHC2, EFNB1, EFNB2, EGLN1, EGR1, EHD4, EIF2B5, EIF4EBP2, EIF4G2, ELK4, EMC10, EML4, ENDOG, EPB41L3, EPHA10, EPHA4, EPHB2, EPRS1, EPS8, ETF1, ETS1, ETV3, EXOC8, EXOSC9, FABP4, FAM8A1, FANCM, FAP, FBN1, FBXL3, FBXL7, FBXO2, FBXO33, FBXO5, FBXO9, FCN1, FES, FGF1, FGF19, FGF9, FLNA, FLT3, FMOD, FOLR2, FOXE1, FOXG1, FOXJ1, FPGS, FPR2, FSCN2, FSHR, FXYD1, FZD3, G6PD, GAB2, GABPA, GABRR1, GADD45B, GADD45GIP1, GAL3ST1, GALT, GATA1, GATA4, GCLC, GDF3, GDNF, GDPD1, GFI1, GGA2, GHRHR, GIP, GJA1, GLI2, GLRB, GLT8D2, GMIP, GMPPB, GMPS, GNAT1, GNG7, GNPTG, GPC6, GPCPD1, GPR155, GPR183, GRB2, GRID1, GRM5, GRN, GSS, GTF3C4, H2AC7, H3C8, H4C2, HCRTR2, HDAC3, HECW1, HEYL, HFE, HGF, HIF1A, HINT2, HIPK1, HK3, HLA-DMA, HMGN3, HMOX1, HNRNPU, HOMER1, HOOK3, HOXC6, HOXD9, HPCA, HPSE, HRG, HSFY2, HSPA1A, HSPB1, HSPB2, HSPG2, HTR3D, HTRA1, HTT, HYCC2, IBTK, ICAM1, IFFO1, IFI16, IFNL1, IFRD1, IGF2, IKBKE, IKBKG, IKZF3, IL11RA, IL12B, IL18RAP, IL1B, IL20RB, IL34, ILDR2, IMMP1L, IMPACT, ING3, INHBA, INHBB, INPP5J, INS, INSIG2, INTS7, IQGAP1, IRAG2, IREB2, IRS1, ISLR2, ITGA6, ITGA9, ITGAM, ITGAX, ITGB2, ITGB3, ITGB6, JAK3, JUND, KANK2, KARS1, KCNA2, KCNE1, KCNG2, KCNJ14, KCNJ2, KCNJ9, KCNT1, KCNU1, KIAA1614, KIF16B, KIF22, KIF25, KIF9, KIFC3, KLC3, KLF10, KLHL3, KLRD1, KRAS, KRT37, KRTCAP2, KSR1, KYNU, LAMA4, LAMP5, LARP1, LCAT, LDLRAP1, LGALS3, LHB, LIMCH1, LIMK1, LMF1, LMOD1, LOXL2, LPAR4, LRFN4, LRP5, LSM14A, LSM8, LTB, LYN, MACROH2A1, MAP2K1, MAP3K3, MAP4, MAP4K1, MAPK3, MAPK8IP2, MAPKAP1, MAPT, MC4R, MCF2, MCM2, MCM3, MCM4, MDC1, MEAK7, MED1, MET, METTL2B, MICAL2, MID1IP1, MIF, MIP, MLST8, MLXIPL, MMS19, MOS, MPC2, MRPL15, MRPL40, MSRB1, MSTN, MT-ND3, MT-ND6, MTA1, MTHFD1, MTOR, MUS81, MYC, MYF5, MYH13, MYH8, MYOC, N4BP1, NACC2, NCAPG2, NDEL1, NDRG4, NDUFA6, NDUFAF2, NDUFV1, NEGR1, NEK2, NEUROG3, NF2, NFAM1, NFATC4, NFE2L2, NIN, NKAP, NKX2-1, NKX2-2, NKX2-5, NKX6-1, NKX6-3, NLN, NLRP10, NME1, NNT, NOCT, NOD2, NODAL, NOG, NOL6, NOS2, NPAP1, NPC1, NPR3, NPRL2, NR5A1, NSD2, NT5E, NTRK2, NUMA1, NUP54, NUP98, NXF2B, OAS3, OR2AT4, OR2T8, OR51D1, OR52E5, OR52H1, OR52L1, OR5B12, OR6C75, ORAI1, OTUB2, OTUD7A, P2RX1, P2RX2, P2RX7, P2RY13, P2RY2, P4HB, PAFAH1B1, PAGE4, PAM16, PBXIP1, PCDHGC5, PCID2, PCK1, PCYT1B, PDE2A, PDE5A, PDE7B, PDGFA, PECAM1, PELI1, PER2, PEX3, PFDN5, PFN1, PGAP3, PHACTR1, PI16, PIGX, PIK3CA, PIK3R3, PIN1, PIP4K2A, PKHD1, PKN1, PKN2, PLA2G3, PLAG1, PLB1, PLCB4, PLCG2, PLEC, PLK5, PLN, PLOD3, PLP1, PLPP6, PLSCR1, PLVAP, PML, POLK, PON1, POPDC2, PPARG, PPFIA1, PPM1D, PPOX, PPP1R3D, PPP2R3B, PPP3CA, PPP4R4, PRAG1, PRDM14, PRKCB, PRKCD, PRKD3, PRKDC, PRMT6, PROX1, PRRG4, PRRT1, PRSS38, PSENEN, PSMD3, PSMG2, PTAFR, PTCRA, PTGS2, PTH1R, PTPN6, PTPRB, PTPRC, PUS10, PWP1, PYCR1, QRSL1, RAB11FIP3, RAB34, RAB38, RABGAP1, RAC1, RAF1, RALA, RANBP3L, RANGAP1, RAP1A, RAPGEF1, RASD1, RBM24, RBPJ, RC3H2, RCC2, RECK, RGN, RHOB, RHOC, RIC1, RILP, RIMS1, RING1, RIOK3, RIPK2, RIPOR2, RNF168, RNF207, RPIA, RPL22L1, RPL28, RPL30, RPL39, RPS14, RPS3, RRAD, RRM1, RRP36, RSAD2, RSPH1, RSPO4, RYR2, S100A1, S100A14, S100P, SAMD8, SAXO1, SBDS, SCARA5, SCGB1A1, SCNN1B, SCO2, SCX, SDHAF3, SGTA, SH3GL2, SHARPIN, SHH, SHMT2, SIRT2, SIRT6, SKIC3, SLC16A2, SLC16A9, SLC18A2, SLC25A33, SLC25A41, SLC35B4, SLC4A10, SLC4A11, SLC4A7, SLC52A1, SLC5A3, SLC5A7, SLC6A4, SLC7A2, SLC9A1, SLC9B1, SLF1, SLIT1, SMARCA5, SMARCB1, SMC1A, SMC5, SMURF1, SNAI2, SNAPC2, SOAT1, SORL1, SOS2, SOX4, SPA17, SPAG6, SPDEF, SPDL1, SPHK2, SPINK2, SPINK4, SPN, SPRR2G, SPSB4, SPTA1, SPX, SRC, SRF, SRP68, SRPK1, SSBP3, STAU1, STIM1, STK36, STK39, STX1A, STX3, STXBP1, SUMO1, SYNGAP1, SYNJ2BP, SYPL2, SYT1, TAB3, TAPT1, TAS2R16, TAS2R43, TBC1D12, TBC1D14, TBXT, TCF7, TERT, TFDP3, TFR2, TFRC, TGFB1, TGIF1, TGM3, THOC1, THOC2, TIPE2, TJP2, TKTL1, TLR3, TLR4, TMEM131L, TMEM258, TMPRSS6, TNFAIP3, TNKS, TOR1AIP1, TP53, TPX2, TRA2B, TREM2, TRH, TRIM14, TRIM32, TRIM34, TRIM43B, TRIM71, TRMT61B, TRPC4, TRPM2, TRPM6, TSPAN7, TTK, TUBA4A, TUBA8, TUBAL3, TUBG1, TUBGCP2, UCN, UMOD, USF1, USP7, UVRAG, VAMP2, VDAC1, VDAC2, VGLL4, VPS13B, VPS36, VPS4B, VRK3, VTI1A, WAS, WASF1, WBP11, WDTC1, WNT11, WNT3A, WNT4, WNT5A, WNT8B, WNT9B, XPO4, XRCC3, YARS1, YBEY, YBX3, ZDHHC8, ZEB1, ZEB2, ZFP36L1, ZFPM2, ZIC3, ZNF276, ZNF395, ZNF507, ZNF597, ZNF675, ZNF679, ZWILCH

Column: mmc5.xlsx-h_all_v2022_1_Hs_symbols-Unnamed_244
Genes (804): ABCA12, ABL1, ACE, ACE2, ACKR1, ACP4, ACSL1, ACSL3, ACTA2, ACTL9, ACTR2, ACVR1, ADAM15, ADAMTSL5, ADGRG3, ADIPOQ, ADIPOR1, ADRB2, AFDN, AGGF1, AGTR2, AHI1, AHR, AIF1, AIFM1, AKR1C2, ALDH18A1, ALKBH1, AMELX, ANGPT2, ANGPTL3, ANKLE1, ANO1, ANO2, ANO6, ANXA7, ANXA9, AOC1, AP2A1, AP3B2, APBA2, APOA4, APOE, AR, ARAP3, AREL1, ARHGAP1, ARHGAP11B, ARMC5, ASAP2, ASPM, ATF3, ATP1B2, ATP1B3, ATP2A3, ATP6AP1, ATP6V1B1, ATP7A, ATRX, AUP1, AVEN, AVP, B2M, BAG2, BAMBI, BAZ1B, BBS10, BCAN, BCAS3, BCL10, BIRC6, BLM, BLOC1S3, BLTP3B, BMP1, BMPR2, BRD1, BRD9, BSND, CACNA1H, CACNB3, CALM2, CALM3, CALR, CAPN3, CAPRIN2, CAPZA2, CARMIL1, CASS4, CBS, CBX5, CCDC125, CCDC141, CCDC154, CCDC61, CCDC88A, CCL19, CCL20, CCN1, CCNB1IP1, CCR2, CCT3, CCT8L2, CD200R1, CD209, CD40LG, CD63, CD79B, CDCA8, CDH23, CDHR3, CDK14, CDK2AP1, CDKL3, CDKL5, CEACAM1, CHMP2A, CHMP2B, CHST8, CLIC4, CLN8, CLTC, COL27A1, COLQ, CPAP, CPLANE2, CREB3L4, CRHBP, CROCC, CRTAP, CSF1R, CSF2RB, CSPG4, CSTB, CTNNB1, CUL5, CUX2, CYB5R3, CYBA, CYBB, CYP26C1, CYP2A6, CYP3A5, CYP4A11, CYP7A1, CYREN, DAZL, DCC, DCSTAMP, DCTPP1, DDI2, DDIT3, DDOST, DDX18, DDX19A, DEFB128, DERL1, DHCR24, DHX9, DKC1, DLG2, DLG4, DNAAF4, DNAJA1, DNAJA4, DNAJC3, DNM2, DRD3, DROSHA, DTNB, DTX1, DTX3L, DUOX1, DUS2, DUSP22, DUSP3, DYRK1A, DZANK1, E2F1, ECE1, ECT2, EDNRA, EFNB2, EFNB3, EHD3, EIF2S1, EIF5, ELAPOR1, ENG, ENO1, EP300, EPC2, EPHA1, EPHA6, EPHA8, EPHB3, EQTN, ERCC1, ERFE, ETV2, ETV4, EVPL, FAM13B, FASTKD2, FBN2, FBXO2, FBXO31, FBXO8, FCN1, FGA, FGD5, FGF10, FGF2, FGF20, FGFR4, FLNA, FLT4, FOLR3, FOXC1, FOXC2, FOXN2, FOXP1, FRK, FRRS1, FRRS1L, FRS3, FURIN, FXYD3, FYN, FZD8, GABBR2, GABRA5, GAS2L2, GATA3, GCC1, GCLM, GCNT2, GDF5, GHRL, GIP, GLI3, GLRX, GNAI1, GNAT1, GNAT2, GPER1, GPI, GPX1, GRB7, GRID2, GRIN2B, GRM1, GSR, GSTA4, GSTO1, H2AB1, H2BC12, H2BC26, H2BC4, H3C10, H3C12, HACD2, HAND2, HAUS4, HBEGF, HCRTR1, HDAC7, HDLBP, HEATR1, HEBP2, HES1, HIF3A, HIP1, HIPK2, HLA-DMB, HLTF, HMGB1, HMGCR, HNF4A, HNRNPU, HOXB4, HOXC9, HOXD10, HPD, HSP90AA1, HSPA1B, HSPB1, HTR3D, IFI35, IFNK, IFT38, IGF1, IGFBP3, IGL, IHH, IL10, IL13, IL18R1, IL1B, IL6, IL6ST, INPP5A, INPP5E, INPP5J, INS, INSIG1, INSR, INTU, IQGAP3, IRF1, IRS2, ISG15, ITGA1, ITGAD, ITGB1, ITGB3, ITPK1, ITSN2, JAK1, JAK2, JUP, KANK2, KAT7, KCNA3, KCNH2, KCNJ10, KCNJ3, KCNK1, KCNS2, KDM1A, KDM3A, KDM4A, KEL, KIF17, KIF5B, KITLG, KLHDC10, KLRK1, KNTC1, KPNA2, KPNB1, KRI1, KRT36, KRT6A, KY, LAG3, LAMC1, LAMTOR4, LAT, LATS2, LCA5L, LDHC, LDHD, LEF1, LEMD2, LGR4, LHCGR, LILRA5, LMAN1L, LMNA, LMNTD1, LMOD1, LMTK2, LOC102723407, LPIN1, LRRC32, LTA4H, LTBP3, LUC7L3, LUM, LYN, MACROH2A1, MADD, MAGOH, MAOB, MAP1LC3A, MAP2K2, MAP3K10, MAP3K4, MAP6, MAPK14, MAPRE3, MARCHF2, MAST2, MBD5, MC5R, MCM4, MCM5, MCMDC2, MDM2, MECP2, MED26, MED31, MEFV, MEIKIN, METAP1, MICALL1, MINAR1, MLST8, MLXIP, MMP2, MOGS, MPDU1, MRE11, MRPL22, MRPL38, MT-ND4, MTCL3, MTG2, MTHFR, MTMR6, MTNR1B, MTOR, MTX1, MYB, MYCBP2, MYF6, MYH10, MYH9, MYO15A, MYO3A, MYOCD, MYOD1, MYRIP, NCK1, NCOR1, NDUFA7, NDUFAF2, NDUFS4, NEDD9, NETO1, NF1, NFATC1, NFE2, NFRKB, NHERF1, NINL, NIPSNAP2, NKX2-3, NKX3-1, NLRP14, NME2, NMRK2, NNAT, NOL3, NPAS4, NPPC, NPTN, NPY, NPY1R, NPY5R, NR1H2, NR2E1, NRDC, NRG1, NRP1, NSD2, NSUN4, NUCKS1, NUDT2, NUMB, NUP205, OGFOD1, OGT, OPN1LW, OPRD1, OR10A2, OR2AG2, OR2T3, OR51I2, OR56A3, OR5B2, OR5V1, OR6B3, ORC1, OSBPL2, P2RX3, P2RX7, P2RY1, PACS2, PAPSS2, PARP9, PATZ1, PAX8, PAXBP1, PBLD, PCDHGC4, PCK2, PCLO, PCSK4, PDCD4, PDGFB, PDGFC, PDIA2, PDLIM1, PEX19, PGAM5, PGM2, PHACTR1, PHF6, PHLDB2, PICALM, PICK1, PIGL, PIGN, PIGZ, PIH1D1, PIK3CG, PIK3R1, PIK3R6, PIM1, PIP5K1A, PIP5KL1, PITPNC1, PKN1, PLA2G4F, PLA2G6, PLAAT2, PLEC, PLEKHA3, PLK1, PLPP6, PLS1, PLTP, PLXNA1, PLXNB1, PLXND1, PML, PNLIPRP2, POLD4, POM121C, POMC, POPDC3, POR, PPA1, PPIP5K2, PPM1A, PPP3CB, PRAG1, PRKACG, PRKCA, PRKCE, PRKCZ, PRKD1, PRKN, PRORP, PRRX1, PSEN1, PSMB7, PSMD10, PSMD2, PSMD7, PTEN, PTGER1, PTH, PTK2, PTN, PTPN23, PTPRC, PTPRK, PTPRR, PUM1, PUSL1, RAB11B, RAB11FIP2, RAB23, RAB3B, RAB3GAP2, RAB7A, RAB8A, RAC1, RAD21, RAG1, RALB, RANBP2, RAP1A, RAP1B, RASA1, RASSF1, RBFOX1, RBM15, RBMXL1, RCHY1, RCN3, RGPD3, RHBDF2, RHOA, RHOH, RHOQ, RIF1, RIT2, RMDN2, RND3, RNF169, RNF186, RNF2, RNF213, ROCK1, ROCK2, ROPN1B, ROR1, RPL19, RPL24, RPS18, RPS19, RPS6, RRM2, RRM2B, RRS1, RUBCN, RUFY3, RXRA, RYR1, S100A10, S100A7A, SACK1D, SACS, SCAP, SCARA3, SCEL, SCN1A, SCP2, SEMA5B, SERINC5, SERPINA5, SERPINE1, SET, SFRP2, SFTPD, SH3RF1, SH3RF2, SHANK3, SHB, SHH, SHPK, SIRPA, SLC10A3, SLC12A3, SLC18A3, SLC1A1, SLC1A2, SLC25A11, SLC25A31, SLC25A35, SLC25A42, SLC26A2, SLC30A8, SLC38A9, SLC39A10, SLC39A11, SLC39A12, SLC39A3, SLC39A4, SLC43A1, SLC44A4, SLC4A5, SLC4A8, SLC5A6, SLC7A4, SLC8A2, SLCO1C1, SLITRK5, SMARCA4, SMO, SMS, SNAP25, SOCS1, SOS1, SOX13, SOX9, SP1, SPC25, SPEF1, SPINK7, SPOCK1, SPP1, SPRR3, SPTBN2, SQSTM1, SRC, SRP72, SRPK2, SS18L2, SSBP3, ST6GALNAC1, ST6GALNAC4, ST8SIA5, STARD3NL, STAT5B, STEAP2, STIM2, STK11, STX16, STX4, STXBP4, SUPT3H, SURF4, SUSD4, SV2A, SYNPO2L, SYP, SYS1, SYT4, TACC1, TACR1, TAF1L, TAFA3, TAFA4, TAS2R46, TBC1D24, TBK1, TCF21, TCF7L2, TDRD7, TDRP, TEK, TERF2IP, TF, TFRC, TGFB1, TGFB2, TGM5, THEMIS, TIAM1, TIAM2, TIGAR, TINF2, TLE5, TLR3, TLR9, TM7SF3, TMEM165, TMEM67, TMOD1, TMTC3, TNC, TNF, TNFSF18, TNIK, TNS2, TONSL, TOR4A, TP53, TPI1, TPR, TPTE2, TRAPPC4, TREM2, TRIM24, TRIM25, TRIML2, TRPC4AP, TRPC5, TSPAN6, TSPO, TTLL12, UBASH3B, UBE2D1, UBE2J1, UBE2Q1, UBQLN2, UGT1A1, ULK2, UNC45A, UNC5B, UPK3A, USF2, USP10, USP13, USP44, USP9X, VAMP7, VDAC2, VIM, VPS72, VTI1A, WAC, WASF3, WASL, WBP11, WDR1, WDR19, WFDC10A, WFS1, WNT10B, WNT2B, WNT6, WRAP73, WRN, WT1, WWC1, XCL1, ZBED3, ZBTB7C, ZFP36L1, ZFYVE16, ZNF207, ZNF304, ZNF385A, ZNF467, ZNF721, ZNF785, ZSWIM6, ZSWIM8
